Paper: PMC9418141 (part 1 of 2)
Source: Rummagene, which extracts columns of genes from supplementary tables. Genes are given as human symbols even where the study used another organism, and not in the table's order.

Column: 42003_2022_3831_MOESM4_ESM.xlsx-LCL_scCOPs-Unnamed_1
Caption: individual, we obtained the union of COPs stemming from the different experiments (Supplementary Fig. **1**)  Supplementary Data 1
Genes (1435): NCOA7 NIN CEP83 RBM39 CAPN7 RAPGEF1 CHD7 CD55 ANXA6 SRPK2 EED RTRAF CDK12 ABCC4 RAB27A RAB11A CELF1 PEBP1 MANBA HMGCR DDX5 NOLC1 PICALM LAMC1 FAM13B GPATCH8 WDR20 TRIM38 CCT3 SUCLA2 KCNN3 CARS1 RLF CYP1B1 BAZ2A SUB1 SLC38A1 EPRS1 RPL14 HECTD4 FMNL3 SEC11C LUC7L3 BLM NIPBL MPHOSPH8 STRN SCAI PELI1 WDR41 IGF2BP3 ANKRD10 SDCCAG8 HMGCS1 MRTFA BZW1 TMEM156 BPTF RALGAPA2 RSRC2 SIDT1 EBF1 KNL1 MLH1 PHF21A HLTF MKNK2 ARL15 NLRC5 ABCA10 DDB2 NAA35 CTR9 ATAD2 MAPKAP1 NDE1 ARID1A SERGEF ALMS1 ICE2 SLC30A9 TPX2 DST HVCN1 TASOR2 ZC3H12C SLAMF1 EIF5B FASTKD1 CHD9 ARHGEF2 CSNK2A2 ANAPC5 BARD1 B4GALT1 MCL1 RRBP1 INPP4A SLFN12L ELL2 EIF3D PCNX4 PAN3 N4BP2L1 PHTF1 WDFY1 PPP2CA RHBDD1 SUPT16H NPTN SMARCC2 EXOC6B GNL3 EHBP1 SEPTIN11 BIRC6 KLHL5 RAN DNAJC8 TM9SF3 POGLUT1 SNX6 EIF2S1 SEC24D YWHAQ EIF4G3 PDLIM1 SFPQ GALNT1 PSME1 DNMT3A MX1 PRPF8 PARP12 DGLUCY LAP3 PCM1 CRYBG1 SMC6 NRG2 NUP153 MAPK1IP1L RO60 IBTK QSER1 TRAPPC9 FCHSD2 CPOX IREB2 SNX1 RAD51B ASCC1 SCMH1 EIF5 SPG11 WNK1 WDR36 ACTG1 BIRC3 BMAL2 ALDOA MREG PSMC6 HNRNPDL SH3RF1 CSTPP1 LIMS1 STK33 BLTP1 HADHA EFR3A NCOA1 ATP2C1 IRF4 STARD13 PALS2 TRIP12 PNISR RPS14 SUCLG1 DMTF1 IL21R CHD4 TUBGCP3 PDE8A PRMT1 GPR137B NUP155 SAFB RTF1 CALM2 H2BC12 OXNAD1 NID1 RAB8B LAT2 PSMA4 PUM1 NT5C2 PDS5A IWS1 CPNE8 H2AC11 SPTAN1 COL24A1 SRPK1 RGS20 HERC1 CPSF6 FYTTD1 CDKN1A SCPEP1 SMC4 MYO1E FKBP5 VMP1 CLASP2 FUS COA1 H2AC6 SLC25A46 DENND5B LMNA PCNX1 IDH1 OPA1 RCC1 AHNAK MFSD6 SOS2 ARHGAP12 INTS13 SIK3 HIPK1 SFMBT2 KMT2A TBK1 ANAPC10 ADSS2 TFRC MED1 RAPGEF5 API5 ANXA5 PSMD1 C6orf62 PSMA3 NFE2L2 HP1BP3 NFAT5 PIK3AP1 CPEB3 NACA CDK5RAP2 PPM1K SKIC3 BMAL1 PTPN11 H2BC11 MINDY3 SF3B1 IQGAP1 WDPCP HELB RASAL3 KAT6A ZNF207 CCDC18 MLLT3 MCCC2 PIP4K2A MOXD1 DDX6 TNPO3 IARS2 ZC3H13 CD79A KIF21A CNOT1 ABCA6 GART LRPPRC PABPC4 MYH9 GCC2 CBFB SMARCAD1 HYCC1 ILF3 REV3L ZMAT3 ACSL1 VAV1 WASF2 CCT2 FAM193A SETX RHOH TRAK1 CARMIL1 CBR4 SELL HYOU1 PTMA WDR43 SGPP1 SREBF2 FOXN3 MFF DENND1A RAC2 NUP210 SEC61B LPGAT1 PARK7 PIAS2 BLTP2 RFX3 PFN1 KDM3B SP110 SIRAL2 ATXN2 SPIDR IKZF2 CREM CRYZ PTPN13 EPC1 EYA3 MLEC MGA NDC80 SRBD1 NCALD SLC25A40 GNPTAB ZBTB38 SPAG1 WIPF1 ANKRD44 KPNA1 MAP2K5 CD300A ATP11B PPTC7 H4C3 DOP1A ACAP2 ITPR1 IFNGR1 GATAD2B RAP1GDS1 TP53BP1 RORA CD74 RB1 MIOS PUM3 TOPBP1 KIF5B PSMD11 EIF3E PRDX3 DENND4A RALGAPB RSL1D1 NR2C2 CLPX MNDA CYFIP2 LRRC40 ANKRD13A CSNK1E PSMD12 CUX1 BABAM2 ANKRD36 EEA1 XBP1 EZH2 FCER2 CWC27 BLNK SINHCAF GALNT7 TNPO1 ELF1 ZMYM2 EIF4A2 GTF2F2 ENC1 INPP5D AGTPBP1 CMTR1 NEMF XPO4 FAF2 LAPTM5 CCNL1 RCL1 XKR6 SMG7 SMG6 IARS1 CACUL1 MAP3K8 NAA50 MPHOSPH10 DENND2D CCDC88A YWHAE FOXO3 NEK7 NUCKS1 LYPLAL1 VPS54 MTF2 ST3GAL2 TMEM33 GSTP1 NRAS ITCH EIF1 FBXL5 DBF4 APOBEC3C GOLGB1 CLIP2 NDUFS4 ATP13A3 EIF5A JAK1 NUP214 RAB1A TRANK1 NEK1 MALT1 TAGLN2 LDHB RAB12 SMARCA2 TXNRD1 IDH3A TENT4B ZFC3H1 STRN3 DNAJA2 CD48 TXNDC11 JAK2 CDC123 DHX15 SPATS2 HMBOX1 FBXW11 TMEM161B NVL TRIM25 LHFPL2 EEF2 BTAF1 HIVEP3 ITPR2 PDSS2 RIF1 SSH2 RAB2A PUM2 RFX7 CEP170 CLDND1 CLYBL CNTRL SENP5 CNOT6 NFYC MAPK14 STARD7 APC ADAMTS6 BCLAF1 XPO5 SLC39A8 GIGYF2 MAP4K1 RBM25 GBF1 APOL6 DLGAP5 DAPP1 FER RNF4 EIF2AK2 SCFD2 PCMTD1 SRSF9 SCAF11 PTP4A2 FOXO1 BRIP1 EIF4A1 RYBP CLEC16A HNRNPH3 RECQL HELZ TEC MORF4L1 C11orf58 ADNP SAMHD1 EIF3H SLAMF6 GTF3C3 AOPEP PLEKHG1 GPBP1L1 RPL5 PCNA CTNND1 N4BP2L2 FBXW7 CAST TMCC1 TTN SLC12A6 TRPC4AP PPA2 CREBBP ELK3 EFNA5 PPFIBP1 IKZF3 FUBP1 GAPDH AFTPH LTN1 SEPTIN2 CCT4 MCOLN2 SENP6 SHCBP1 CD59 APBB1IP XPR1 CTNNA1 VPS35 TALDO1 ARHGAP31 PA2G4 PPIG CDC27 PIK3CA CD86 G2E3 MNAT1 RANBP2 NPEPPS CD80 CDC37 ASXL2 STK38L DIS3 TACC1 IFNAR1 ARL8B TASP1 XPO7 SLC9A9 PSMD7 EPSTI1 BDP1 INTS7 FKBP3 PTPN1 IRF2 KPNB1 ZNF280D CERT1 STX6 PARP15 RPL23 HPS5 CBX3 CAB39 ZFR GRAP2 H1-3 PRKAR1A PARP4 HNRNPUL1 EPB41L2 CTNNB1 HCLS1 DMXL2 ELF2 CD53 ZNF195 HIPK3 PHACTR4 SNX2 HSPA5 BBX CUL1 LACTB SETD2 BAZ1A DENND5A ABR ABTB2 ATF7IP RPS8 SLMAP NCOA6 TMCC3 STIP1 FAM120B SET CEP128 ERAP1 JARID2 POLQ STAU1 MRTFB DNAJC1 TRRAP PTPN4 PRR4 ZNF318 ATAD1 CYB5B DTNB ZNF800 RRM2B SLC2A13 HNRNPH1 NAP1L4 SLC25A36 PPM1A TXK AQR FAF1 TACC3 CUL2 ODF2L PRDX1 CORO1A CENPC HERC6 CCDC88C RNF19A NUP98 SRRM1 DLG2 RPL34 GPR183 ABI1 FLVCR1 RIPOR2 MLLT10 EIF4B ADD1 DCAF7 DPP8 OLA1 FAM168A FBXO11 CUL3 CAPZA1 BRAF ZNF148 IPO7 SELENOF NCOR1 CD70 RPRD2 STRBP ADK RPN2 RPL35 NFE2L1 GRB2 CDC50A PTBP3 RGS1 ANK2 RABGAP1 COPA PBRM1 MAPK6 TULP4 STK17A ZZZ3 VWA8 AZIN1 TENT2 IPCEF1 AK3 WASHC3 EIF3L ZFP36L1 NARS1 ERMP1 GABPB1 SEC61A1 TLR10 DNAJA1 ZC3H7A POU2F1 ARMH3 AP1S3 CCT8 VCP HSPA4 CLOCK MDM2 ASXL1 LITAF SAMD9 MSI2 RCOR3 RFC1 GOLPH3 HEATR1 SMCHD1 LIMA1 DDX21 STX12 EPB41 ATP6V1H AARS1 CAMK4 CCDC47 ATIC GCN1 RNF38 DIPK1A TNFAIP3 KPNA2 PPP4R3A ATP1A1 CTDSPL2 PIK3R5 GRIK4 CLIC4 RPL19 AMBRA1 CEP85L AGO3 GLDC KHDRBS1 RC3H2 NCOA2 ERP44 HEATR5B NFKB1 MCPH1 RNGTT GORASP2 CBFA2T2 TMEM131 LMNB1 OGA MACF1 IGF1R TRA2B PRKCB EHD1 VASH2 YME1L1 SRP72 YBX3 DUT PSPC1 RNF111 RPTOR ETS1 C1GALT1 TGOLN2 CDC42BPB PIP5K1B TFG EIF4H PPP2R5E TARDBP TM7SF3 CALM1 SEC14L1 NCBP1 STAG1 KIDINS220 SF1 ANKIB1 TXLNA ARHGEF12 MGLL HDLBP CNBP H4C8 IFI16 CAP1 CNDP2 PDIA3 BRD4 DDB1 RHOBTB3 CNOT4 EAF2 THADA DRAM1 ATAD2B RRAS2 CCT7 ABCE1 METTL8 SEC24A ZMYM4 RCSD1 NT5DC1 ENSA CCAR1 SRGN EIF3J OTUD4 MBD5 IFI44L RHOA NPM1 RTN4 TRIM5 AKAP9 VEZT NOC3L ZBTB35 WDR26 SYNE2 POLK IFNAR2 TBC1D1 RABEP1 LARS1 TLN1 ETFA NOP14 RAB3GAP1 ATP5PB ABL1 PTCD3 LAMP3 AAK1 SIN3A HNRNPR RPAP2 TEX9 MAP3K5 GLUD1 RPN1 ZC3H11A DHX9 ACTN4 CLTC FSCN1 TAB2 CASP3 SRSF11 STIM1 CDV3 TTF2 STAT2 ROCK1 ANKRD28 C2CD5 NFXL1 MSL2 SERINC3 ADAR TRPM7 GOSR1 BICD1 ARSB ANXA7 ERO1B MYO9B EML4 H1-2 TAOK1 PRKDC SIL1 ZMYND8 MATR3 PSMB2 NUSAP1 ARPC2 ANKRD11 SOAT1 SLC1A1 WSB1 MBNL2 TBC1D23 PCBP2 OAS3 PDS5B VOPP1 NRDC NUP205 TOMM70 IQCB1 RBM6 CHKA ZRANB3 CHMP5 LBR NF1 GSPT1 MGAT5 HNRNPC KIF11 ATP1B3 VPS13B EPS15 GFPT1 KIF2C HNRNPA0 TMOD3 HERPUD2 SLAMF7 SMC3 TPT1 JMY KRIT1 GFOD1 CCT5 OSBPL9 TPD52 HSP90AA1 MYL6 ADD3 RNF216 ELP2 ILF2 MDH1 TIMMDC1 DNAJB11 ITFG1 ACLY TNKS2 DNMT1 PKM EXT1 SLCO5A1 ZFAND3 HNRNPA3 DENR ARHGEF3 FRS2 INSR STK3 SNX14 RAB10 EVL SH3GLB1 SFT2D1 ADAM17 IL4I1 CMIP CSNK1A1 DMXL1 WDR75 RAP1A CDK19 LMBRD1 H2AC13 NCOR2 YY1 EIF3M EIF3A PEX5L PPP2R5C MS4A1 SKAP2 POLR1A MARCKSL1 SART3 CENPK PPM1B MTREX SCFD1 FANCI LCP1 CSE1L RBBP6 MPZL1 ANP32E RIC1 FNBP4 ZNF451 MIER1 LMAN1 RBM27 NEDD9 FAM135A ARHGAP26 HDAC1 CD274 ALDH18A1 BRCA2 ATP6V0E1 AGPAT3 ARHGDIB CHST11 FRMD4A AP3B1 TTC27 SNRNP70 RPL4 CD44 RPL3 TOR1AIP2 GOLGA4 ARID4A RPL11 MTIF2 KIAA0586 PDIA6 R3HDM1 ABCA5 ACAT2 HIBCH PHIP MAPK8 TANK MRPS27 WDR1 BTRC CSTF3 KYNU DDX42 PPP1CC NBAS REST ANO6 ERBIN HNRNPA2B1 ETF1 FAR1 XRCC6 TBCA CLIP1 ARPC5 CDYL CHCHD3 RPA1 VPS41 PLD1 CPLANE1 ZNF827 MAP3K2 EZR NOL10 ADAM19 SLC12A8 ELAVL1 CPSF3 CWF19L2 CKAP5 GALNT10 ATG2B AP2M1 NLK ARCN1 RBPJ SPN CCNT2 HERC4 CEP120 ECPAS CYRIB AFG3L2 ATL2 SP3 ENTPD1 DIP2B ATAD5 RNF34 BSG PPP1R7 RHEB ZNRF2 WAPL PRDM2 TRIM33 NUP107 EWSR1 GAPVD1 TLK1 SEC63 CANX RAD18 SP1 SF3B2 FADS2 PDCD1LG2 LYST STK17B ASH1L WDR7 KDM2A ARL5A AVL9 SNX13 POMP PSAP TMEM165 NCAPD2 YWHAB COMMD1 KDM2B CEP295 TBC1D31 FRYL DLG1 NOP56 SS18 PDCD10 RRM2 SLAIN2 HNRNPK FANCM PJA2 AKT3 ATF7IP2 SQLE SIPA1L3 SBNO1 GBP1 PPIB TMSB10 SP140 PTPN22 PAK2 COX6C SOS1 CDK6 EIF3I PAXBP1 PARP9 DUSP22 H2BC5 ALCAM MYO9A ZFYVE26 LATS1 TNIK COG5 SMAD1 RBM47 SLTM TIFA NBN ZC3HAV1 FRK TMBIM6 PPM1G PIGN ATP2A2 CDC42EP3 IMMP2L LSM14A HNRNPL PAPOLA FDPS CCNT1 CEP43 PRKCH NEK6 ELK4 B3GNT2 NOP58 KDM5A ATXN2L NEDD4L ATXN1 WDHD1 H1-5 TTC17 FCRLA ATP11A EIF4G2 CTTNBP2NL TCF4 NASP ZEB1 RNF168 MAPK10 PPP1CB ZDHHC21 TRAF1 ARHGAP30 FAM111B FMNL2 HECTD1 TMX1 RERE FNIP2 FNDC3A XRN1 RAB7A ARID1B FBXL17 SETD5 ZMYND11 RIGI DTX3L PARN ZNF516 CEPT1 POLR2A HSPA9 RNF213 ENO1 HNRNPD BCAT1 LARP4B MRPS31 BRD10 TNRC6A CD226 CEP350 BAZ2B PIP5K1A CD58 SLC35F2 HECW2 BTG1 TRAF3 RAP1B ZNF609 PCGF5 ANKRD17 TMED5 MARCHF6 DDX17 ARFGEF2 IPO5 EIF4G1 GPHN FNBP1 SRP54 PAM PDCD4 SAMD9L RCOR1 NAA25 SP100 ATP5F1B TCP1 SMYD3 WDR91 PTPN12 KMT2E PTPN2 SPTBN1 TRERF1 AKAP11 KCNQ5 VRK2 CORO1C SUPT6H YEATS2 ETV6 VPS53 SMARCC1 XRCC5 AP2B1 PRP4K TET2 H1-4 H3C4 MDH2 NSUN2 ANKRD12 PSMD2 RASSF3 ATG5 ADAM10 ATP10D ZNF292 SSR3 PSMB7 TOP2B MAP2K1 NUB1 NUCLEOLIN BTBD10 ARPC3 FAS HERC5 STAM2 TMPO TTC3 PSMA5 RUNX3 MAP4K5 SGPP2 HMGN3 ARID2 PLXNC1 CTSS KIAA0319L RESF1 DIAPH3 DENND4C EHD4 KANSL1 CDK17 NR6A1 PABPC1 XPO1 ANAPC4 IRF1 KDM1A AFF4 MCTP1 PAICS CFL1 RPS6KA2 HELLS RPLP0 KLHL29 STK10 ERP29 RARS1 COL19A1 KMT5B PSME4 TNIP1 DROSHA TNFRSF13B SPTLC1 PAK1 H2BC4 DDX46 NSD3 EP300 DAAM1 GOLM2 NUFIP2 PAX5 HSP90B1 CUL5 B4GALT6 VTA1 SERTAD2 BMS1 BLK PITPNC1 NAP1L1 RC3H1 DYNC1H1 RASA2 DOK6 FAM107B BAZ1B OSBPL8 XAF1 RFTN1 TOP1 MED13 LIN52 ALPK1 SEMA4A UMAD1 SKAP1 SMAD3 TPM4 ARID4B SSRP1 CREB1 MDN1 PTGES3 MEF2A STMN1 CCND2 TET3 PPP3CB TCF20 STK24 ITSN2 TRAFD1 DGKH SUZ12 KSR1 APOBEC3G RAD50 TM9SF2 SRSF3 TRIO GTPBP4 CAPRIN1 DCAF6 SMAP2 RIMBP2 PREX1 QRICH1 TAF1D ARHGAP22 ODC1 GTF2E2 E2F3 ARFIP1 ZZEF1 MOB1A ZBTB1 LARP4 ABCD2 IFIT3 NOL11 TTC14 CCNK MYO5A LRRFIP2 ANP32B PIAS1 MSH2 SUSD6 TNRC6B RSBN1L CBX5 GLS METAP2 MELK HARS1 PKN2 NSD2

Column: 42003_2022_3831_MOESM4_ESM.xlsx-LCL_scCOPs-Unnamed_2
Caption: individual, we obtained the union of COPs stemming from the different experiments (Supplementary Fig. **1**)  Supplementary Data 1
Genes (1456): RFX3 SIRAL2 NSD2 LMAN1 DNAJA2 LYST SENP5 SPIDR DNAJA1 APOBEC3C DIPK1A SF3B2 MAP2K1 PAXBP1 SLC12A6 RAB3GAP1 PPP1CB BARD1 HNRNPD ALMS1 PCNA LRRC40 TNIK TNFRSF13B PITPNC1 MACF1 H2AC4 TMED5 ATIC SNX2 OAS3 CAB39 BSG GRAP2 ZNF207 SFT2D1 BCLAF1 TRIM5 DNMT1 KHDRBS1 SPTAN1 ACAT2 STK10 GOLPH3 RIGI GSPT1 SMG6 ATAD2 FRK PBRM1 PRRC2B SLCO5A1 APBB1IP RPL34 TARDBP BZW1 STRN3 BAZ2B ETV6 DLG2 RESF1 MREG SLFN12L PUM2 RNF168 LAMC1 RAB2A KCNN3 VWA8 EIF5A R3HDM1 ATP1A1 CNTRL QSER1 ADNP ACTG1 CENPK LDHB PTPN1 AK3 ZMYND8 GTF3C3 CEPT1 NUSAP1 CTTNBP2NL BTG1 WNK1 TFG CCNK INTS13 DENND4C CDC42EP3 MTREX ELF2 DTNB ABTB2 TET3 RC3H1 ZMYND11 H2AC6 FAR1 TASP1 DROSHA REV3L MSH2 SBNO1 RPN1 RCOR1 SRGN EVL AARS1 PDS5A PIP4K2A PAK1 ARHGAP12 MIOS CALM1 PPIG PTPN4 HCLS1 RPS14 VRK2 APC TNFAIP3 MYH9 EIF3D HARS1 IFI16 RNF216 ARL5A GTF2F2 H2BC9 ABCA5 ECPAS DENND5A SF3B1 PDSS2 FAM107B CUL1 VPS35 MINDY3 BIRC3 ILF3 ATXN2L FAS SCFD2 PTP4A2 IKZF3 FBXL5 EWSR1 WASF2 CAST ELK3 GLUD1 HNRNPDL RPTOR PARP12 CTNND1 KIAA0319L H2BC5 MAPK6 ANKRD17 N4BP2L2 WAPL AAK1 TRANK1 B3GNT2 PCGF5 HSP90AA1 TTC27 PPP1R7 BRIP1 KPNA2 HNRNPH3 SIDT1 PSMD12 VPS54 KMT5B PPA2 RAC2 MPHOSPH8 CERT1 ARID4B HECW2 STRN MATR3 BABAM2 SPTLC1 FBXW11 COL24A1 GFOD1 HDAC1 TPM4 TRAK1 FER ATP13A3 BMAL2 ETF1 CLDND1 SENP6 EHBP1 PA2G4 TNKS2 KIF5B AP3B1 TMBIM6 HMGCR HADHA EIF4B LCP1 RBPJ BLTP1 CORO1A PTPN11 ANKRD12 ABL1 API5 NCOA6 FUBP1 ADD3 EBF1 ZNF827 IDH1 H4C8 SEC63 RNF213 RPL5 CNOT4 AP2B1 SP110 TXK INPP4A SCMH1 PAM GPR183 RAB7A ATP11B RNF4 LMBRD1 HELLS ITPR1 RALGAPA2 CDV3 SELL SEC24D IARS2 CARMIL1 AFF4 ATP2C1 CBFA2T2 GIGYF2 EPB41 XPR1 GCC2 PHACTR4 IWS1 CDK5RAP2 GLDC ZNF318 SOS2 ZNF280D NOP58 CBFB SPN PTPN13 DHX9 PARP4 SLC25A46 FDPS KDM2B ZBTB35 MTF2 MYL6 ANXA7 MAP3K8 PRDM2 CDYL NCOR1 HNRNPA3 ALDH18A1 MDN1 MAPK1IP1L PLXNC1 N4BP2L1 LIN52 PAX5 SEC61B CALM2 CD44 MARCKSL1 EIF3A EIF5B SREBF2 MCCC2 XKR6 ODC1 EIF3J FMNL3 NID1 CWF19L2 BAZ1B RTF1 PRR4 GGNBP2 TASOR2 CTDSPL2 CLPX PDE8A NACA ZNF292 PPP1CC NFAT5 NOP14 TIFA ADK DTX3L CDC37 FANCM CCT8 RHOA GABPB1 YWHAB MSL2 NOP56 CHST11 CSE1L EIF2AK2 LRRFIP2 COL19A1 PSMA5 MYO5A TOR1AIP2 RCC1 CD79A CARS1 ATP5PB ARHGEF12 SMG7 DNMT3A RPAP2 JAK1 CFL1 SKAP2 LSM14A NUCKS1 METAP2 DUT HIPK3 ADAMTS6 METTL8 CAPN7 SCPEP1 BRD4 NOLC1 RAB27A HNRNPC MS4A1 PPIB SIL1 KIF11 TRPM7 AKAP9 LYPLAL1 AP2M1 RBBP6 KPNA1 PUM3 PPM1G LUC7L3 OTUD4 PAICS HIBCH PEX5L CAPZA1 EPRS1 ACACA SMARCA2 SUPT6H ATAD2B EAF2 SUCLG1 SRRM1 SRPK1 CKAP5 TRAF1 CWC27 LITAF TP53BP1 AGPAT3 SPG11 POLR1A SP1 TBK1 RABGAP1 EPC1 RAB12 H2AC14 BDP1 PCMTD1 SMARCC2 RPL4 CORO1C SNX6 CCDC88C RNF19A CD274 SP100 RYBP MFF RHEB NUP205 FBXL17 RPS8 ELF1 TPT1 GTPBP4 ETS1 OGA PHTF1 LARS1 ZFR ITFG1 BAZ1A CACUL1 GPR137B TTC14 WIPF1 SLC35F2 ALDOA CSTPP1 SUCLA2 IGF1R DENND4A FOXN3 APOL6 MAP4K1 CTNNB1 ARFGEF2 NPTN APOBEC3G DRAM1 KMT2A LRPPRC THADA DENND5B SGPP1 AQR PIK3CA LPGAT1 FAM120B TAOK1 MDH1 RBM47 HEATR5B NF1 B4GALT1 STK38L RSRC2 LACTB ANO6 LARP4 ANKRD44 AFTPH ZDHHC21 SQLE CD86 PSMA4 ARL8B GCN1 SIK3 CRYZ HNRNPA2B1 PSMD11 NEK1 H4C5 ARCN1 MED13 ILF2 FOXO1 CD74 XPO1 TRIM33 SUB1 DOK6 SLC2A13 ERP29 RCSD1 NCALD RPL14 NBN DENND1A MBNL2 TMSB10 RC3H2 RHOH WDFY1 SP3 BIRC6 SPTBN1 HNRNPK ADAM10 C1GALT1 VASH2 NUP214 ARHGDIB SIPA1L3 DMXL2 DGKH FCER2 DOP1A NOC3L ZC3HAV1 EED NUFIP2 KIF21A NUP107 ZC3H7A RPL19 BTBD10 GALNT7 RORA SERGEF CDK17 WSB1 SLC25A40 ARFIP1 RGS1 CD70 COA1 POGLUT1 QRICH1 MAPK8 HIPK1 RFC1 HNRNPL SLC1A1 RAN MARCKS SHCBP1 TNPO3 PRKDC CHMP5 SSR3 H4C4 CCNT2 EIF4A2 NEDD4L HSP90B1 FNBP4 PTPN22 CCT5 ZMYM4 DENR TNPO1 ELL2 HECTD1 CAP1 COX6C DUSP22 FCHSD2 SMC3 MAP3K5 SAMD9 PSMD1 G2E3 H2BC12 HERC4 CNOT6 EIF4G2 VEZT BLK PSMB7 GART KNL1 DHX15 WDR75 SPAG1 HNRNPH1 FAF1 PPP3CB RTN4 ELK4 PCNX4 SMC6 SNX14 NFE2L1 PPP2CA STK24 OXNAD1 TNRC6A ABI1 SMAP2 CAMK4 ERO1B FBXW7 SERINC3 VCP H2AC16 CDK6 RPS6KA2 ZBTB1 SMARCC1 ATF7IP2 DBF4 CANX MRTFA HDLBP KPNB1 MDH2 FBXO11 CDK12 ITCH RANBP2 ARHGEF3 PIP5K1A CTSS LARP4B CLOCK CLIP2 FLVCR1 WDR43 ADAR MX1 MRPS31 TRRAP BMS1 MYO9A LTN1 GSTP1 ARPC5 MLLT3 C11orf58 PIP5K1B XRN1 PICALM PSME1 UMAD1 FRS2 H1-5 CAPRIN1 RGS20 SDCCAG8 POLR2A DYNC1H1 ROCK1 ZZZ3 TAGLN2 ODF2L SLC30A9 ARHGEF2 GRIK4 PAN3 EIF3L H2BC14 ASCC1 KDM3B PIK3R6 BTRC PRDX3 ACAP2 KRIT1 DDX42 CCT2 YWHAQ TXNRD1 SMC4 PDIA6 PCBP2 IFNAR1 TENT2 MTIF2 INPP5D SAMD9L DDB2 IL4I1 SART3 XPO7 AKT3 OLA1 ALCAM PTPN2 CD55 EIF4H MLLT10 BICD1 ATAD5 CBR4 FANCI RAPGEF5 PARP15 SEC14L1 EHD1 HSPA5 BBX KLHL29 NPEPPS ARID1B CLYBL WDPCP GPATCH8 SNX1 OSBPL9 TRAFD1 COPA ZC3H13 CNDP2 CCDC88A FCRLA DDX17 PHIP LIMS1 TLR10 ANKIB1 RUNX3 CCAR1 NLK STK3 H1-4 SLC38A1 ELAVL1 CMTR1 ZNF516 TFRC H2AC8 RABEP1 HERC6 RO60 HPS5 FRMD4A RAPGEF1 ZFP36L1 TMOD3 TCP1 ABCE1 GNL3 NR6A1 LMNA MAP3K2 RIF1 FRYL NCOA1 NUP210 RBM6 CSNK1E TACC3 XAF1 PARN SMAD1 BTAF1 SLTM NRDC FAM111B PEBP1 SSH2 EIF3I DAAM1 CD80 DCAF7 PRKCH ST3GAL2 PRDX1 NSD3 CEP350 GTF2E2 DDX6 SUPT16H PSMC6 MDM2 ZNF195 CLTC CCT3 POMP POU2F1 ICE2 EIF5 ATXN1 TRPC4AP STAM2 ASH1L TALDO1 TAF1D PABPC4 NFYC PDLIM1 PRKAR1A ATF7IP PPP2R5E GOLGA4 GTF2I NIPBL TCF20 LAP3 IRF2 PTCD3 STK17A IPO7 AZIN1 CEP120 PPTC7 TUBGCP3 DNAJB11 DIS3 EIF4G1 HMGCS1 GPBP1L1 TTN CEP295 PUM1 RASA2 PSMB2 ARHGAP30 YME1L1 GATAD2B EZR SFMBT2 ADAM17 CD300A ABCA10 NR2C2 SF1 ENSA MORF4L1 AVL9 H2AC12 TRIM38 SLC39A8 ASXL2 PABPC1 ARPC3 SUSD6 XPO4 NEK7 HERC1 RRBP1 SCFD1 MPHOSPH10 CPSF3 MFSD6 YEATS2 BRCA2 BLNK PPM1B NEMF KAT6A ADD1 RAP1B CYB5B ASXL1 RHOBTB3 BAZ2A PFN1 DMXL1 AGO3 CCDC47 NUB1 BLTP2 CYP1B1 PNISR FYTTD1 SIN3A TMX1 LMNB1 CHCHD3 RSBN1L DDB1 GAPVD1 RFTN1 RHBDD1 CLIC4 RIMBP2 RIPOR2 ZZEF1 HNRNPR RPLP0 ZRANB3 CSNK2A2 ATL2 DENND2D AP1S3 ARMH3 EIF3H CDC27 CDC42BPB MLH1 E2F3 ATP6V0E1 WDR26 MYO1E LAPTM5 ETFA SCAF11 RNF34 ARSB SLAMF1 NFXL1 GOLM2 MAP2K5 ANAPC4 AOPEP MOXD1 INTS7 PPP4R3B MELK IL21R TRERF1 CD58 ACSL1 GOSR1 RPL3 ATG2B PDCD4 STAG1 MLEC RAP1A NSUN2 CHKA SNX13 CBX3 ATP1B3 DDX21 TET2 SRP54 H4C3 NUP153 SETD5 C2CD5 IKZF2 PJA2 CEP170 ATP2A2 STIP1 CREM SMARCAD1 TMEM33 IREB2 CASP3 HMGN3 FAM13B ARID2 PPP4R3A DPP8 ZNF609 RAB11A ANK2 ENO1 TMCC1 XPO5 EHD4 TOMM70 AKAP11 ITSN2 ZFAND3 ATP6V1H FOXO3 MAPKAP1 ATP11A CYRIB EPS15 RAB8B EZH2 TTC17 CUL2 TIMMDC1 TPX2 FNDC3A KIF2C LIMA1 AHNAK TLK1 NCOA4 TM9SF2 ATXN2 IRF4 PPP2R5C RASSF3 SKAP1 RTRAF CDC50A LAT2 RCOR3 H3C7 HECTD4 BLM TENT4B NLRC5 PRP4K RPL23 CEP128 SOS1 ANKRD36 ERBIN XBP1 SKIC3 PSMD2 FUS ARID4A PLEKHG1 AATF TCF4 ERAP1 TXLNA TBC1D1 KIAA0586 IFI44L ANAPC10 IDH3A CCNT1 NT5C2 ARPC2 AGTPBP1 CSNK1A1 RAB1A CD59 SS18 CMIP RBM27 ANKRD13A ACTN4 SMAD3 SRP72 STX6 VPS41 NVL PCM1 NFE2L2 C6orf62 NCOR2 TOP2B STMN1 OSBPL8 EEA1 HSPA4 MSI2 CD48 XRCC5 PRMT1 AMBRA1 ITPR2 KMT2E CHD7 TTF2 RRM2 RLF SETX GFPT1 PTMA MGAT5 CCT4 HEATR1 CPLANE1 DIAPH3 NOL11 H1-2 ABR TMPO CNBP TACC1 CEP85L TXNDC11 SLAMF6 SLC9A9 MGLL KIDINS220 SFPQ TM9SF3 LATS1 PPM1K SET KCNQ5 RSL1D1 TBC1D31 EML4 SH3RF1 HELB ANXA6 RPA1 PKM TNIP1 IFIT3 RIC1 SAFB NUP155 STK17B TMEM131 CLEC16A DNAJC1 SGPP2 H3C8 SLC12A8 SH3GLB1 POLQ BRD10 TRIM25 EEF2 SSRP1 SPATS2 PARP9 H2BC11 KYNU CPOX ZNRF2 RNF111 ZFYVE26 TEC TTC3 NEDD9 XRCC6 CELF1 STARD13 IPO5 FASTKD1 JAK2 CLIP1 COMMD1 NAA50 MAPK10 ATP10D TANK ARHGAP26 FADS2 IRF1 EIF3M EIF3E EFNA5 DLG1 EXOC6B CCDC18 CCNL1 ANKRD11 PARK7 ARHGAP22 GAPDH RAP1GDS1 MALT1 TLN1 ENC1 LHFPL2 AFG3L2 ZNF800 MCOLN2 CNOT1 VPS53 EYA3 FNBP1 KDM2A NAP1L1 IFNGR1 PDCD10 H3C2 EPSTI1 B4GALT6 TRIP12 PIK3AP1 DCAF6 EIF1 IFNAR2 CREB1 RALGAPB PIAS1 PELI1 IARS1 RARS1 RCL1 WDHD1 PPFIBP1 NCOA2 IQGAP1 MCL1 KDM1A ARID1A SCAI NDUFS4 GOLGB1 SRSF3 CHD4 RAB10 ZMYM2 CBX5 HNRNPUL1 TGOLN2 STARD7 CDC123 MPZL1 ABCD2 MOB1A REST CSTF3 STRBP ZMAT3 BMAL1 JARID2 STK33 JMY VMP1 HERPUD2 WDR36 CTNNA1 ENTPD1 TAB2 CUL5 PHF21A GLS DST NIN PKN2 FAM135A IGF2BP3 H1-3 TNRC6B TPD52 BPTF GRB2 ADAM19 IBTK CDK19 CCND2 TOP1 SLAMF7 PSPC1 MANBA BCAT1 MED1 RAD51B RPL35 CD226 H2AC13 MRPS27 SRPK2 TRAPPC9 TMEM161B SP140 ACBD6 PIAS2 ANAPC5 LAMP3 ZNF148 PSME4 SEC61A1 TRA2B ATG5 MGA SINHCAF ELP2 DNAJC8 WASHC3 PAK2 FNIP2 WDR1 DLGAP5 ZC3H11A CHD9 IPCEF1 SOAT1 WDR41 NRG2 ARL15 SNRNP70 POLK PIGN MNDA NEK6 EIF4A1 ABCA6 TBCA SUZ12 ATAD1 NCAPD2 H4C2 CTR9 CPNE8 CUX1 KLHL5 MAP4K5 PTBP3 COG5 GALNT1 PDCD1LG2 VTA1 INSR KANSL1 SLC25A36 PRPF8 RASAL3 KSR1 GBP1 EIF2S1 STIM1 YBX3 RNF38 CREBBP IQCB1 CEP43 ZBTB38 HP1BP3 PPM1A MRTFB NT5DC1 DMTF1 CCT7 CEP83 NCOA7 CYFIP2 TOPBP1 ACLY STAU1 CLASP2 TMCC3 PIK3R5 PDS5B ZFC3H1 H3C4 SMCHD1 DAPP1 SYNE2 SLAIN2 HVCN1 ABCC4 HSPA9 PTPN12 SERTAD2 EXT1 RRM2B SRSF9 ZEB1 H2BC3 PRKCB ERMP1 EP300 MBD5 H2AC11 HMBOX1 DDX5 GNPTAB TEX9 CD53 RFX7 MCPH1 H3C10 YWHAE FAF2 EIF4G3 FKBP5 SLMAP RAD50 MEF2A GALNT10 NDE1 ANKRD28 PLD1 NASP LBR PDIA3 TMEM165 CPSF6 MYO9B MCTP1 SEPTIN11 SAMHD1 HYOU1 RPRD2 MKNK2 SMYD3 HYCC1 MNAT1 NFKB1 ZC3H12C TULP4 ERP44 CENPC SRSF11 BRAF ADSS2 HNRNPA0 FAM168A NPM1 NUP98 RECQL RB1 HLTF VOPP1 PSMD7 TMEM156 SRBD1 KDM5A NBAS WDR91 RRAS2 GORASP2 EFR3A RNGTT PCNX1 WDR20 NAA35 HIVEP3 NOL10 PREX1 SEC24A CUL3 NUCLEOLIN RBM25 SEC11C HELZ DIP2B NRAS TAF15 RPL11 STAT2 MAPK14 VAV1 NDC80 PSMA3 ALPK1 RPN2 OPA1 FAM193A CPEB3 IMMP2L STX12 NAA25 ANP32B WDR7 TRIO ANP32E TBC1D23 ANKRD10 YY1 HERC5 MIER1 ATP5F1B DGLUCY SETD2 PAPOLA GBF1 GPHN FSCN1 ANXA5 RERE PSAP TM7SF3 NARS1 PTGES3 EPB41L2 ZNF451 RBM39 FKBP3 NCBP1 ARHGAP31 RAD18 FMNL2 NAP1L4 DDX46 TRAF3 H3C3 SEMA4A VPS13B CDKN1A

Column: 42003_2022_3831_MOESM4_ESM.xlsx-LCL_scCOPs-Unnamed_4
Caption: individual, we obtained the union of COPs stemming from the different experiments (Supplementary Fig. **1**)  Supplementary Data 1
Genes (1442): TRIP11 MAP2K6 AHCYL2 STARD13 BTG1 SKAP2 SEPTIN9 LPXN MTA2 CAMK1D STAT1 GNA13 CPEB4 ACSL1 ERGIC1 DNAJA1 RCBTB2 NR3C1 DTNBP1 BPTF ABCA5 SSH1 NSD2 BCAS3 EHBP1 PTEN H1-2 NCAPG GNAI2 SSH2 SLC1A1 TNPO1 METAP2 SREK1 GPBP1L1 PDE5A MACO1 FBXO11 DDX42 PLEKHG1 SEL1L FAM135A OXSR1 CENPP PDS5A RABEP1 RAB1A PDIA4 CAPZA1 SEC13 ADARB2 ATXN2 ARPC3 RSRP1 RBL2 NEDD4L ARSB MED13 PICALM AFDN DECR1 RAN KNTC1 NUP98 WASHC3 HTT BLTP2 PHF20L1 ARID4A KIAA1217 BLK RORA RNF38 ARL15 IFI44 PPP6R3 MNAT1 TUT7 KPNA2 PITPNC1 TMEM131L EIF4G1 ATF2 PEX5L CNOT2 CAB39 H1-3 SMAP2 CASP3 SLTM PIK3R3 PPP1CC TRA2A COPB1 MICU2 MCM8 DOCK10 HIBCH FNDC3B RAB6A BTF3 PSMD11 HNRNPM NF1 GARS1 SF3B3 TIPARP NFAT5 CD164 RNF19A MFN1 B4GALT1 CLPX FMNL2 RSPRY1 ZEB1 ARHGAP15 B4GALT5 PIP5K1A TPM4 ALPK1 RAB21 NAA15 NHSL1 RPL37A MARCHF6 NR6A1 FNBP4 POMP CLEC16A CD86 SCAPER SEC24B RAPGEF2 CERT1 HCLS1 WDR26 PTPRC TET3 ADAMTS6 TCP1 DYNC1I2 MAPKAP1 PHTF2 CUL4A LARP4 ILF3 PFN1 DCP2 INSR FDFT1 FRS2 SFT2D2 EIF4G3 SRSF1 HECTD4 ATP6V1A TIA1 SAMD8 RTRAF XPC CCNY KPNA4 DYNC1H1 AARS1 TXLNA PRKRIP1 EIF3J DBF4 TAX1BP1 SSBP1 STIM2 BNIP2 DDX21 PMS1 DR1 ATXN10 APOBEC3G MTHFD1L OLA1 RSRC1 EPHB1 B3GNT2 SLC10A7 LAMC1 MYO6 ZMYM2 SMG7 SKIC3 AIM2 HIPK3 CALCOCO2 STAM2 NIN NGLY1 NCKAP1L NSMCE2 YEATS2 NT5DC1 KPNA3 GPR137B ERAP1 NSRP1 H2BC12 CNOT6 FBXL17 TCF20 CCDC88C CMTR1 ARMH3 PDE4B CAP1 R3HDM1 H3C4 MPZL1 RPS6KA2 IQGAP2 DDB2 H1-4 CHD7 SKAP1 SIPA1L1 PCMT1 LMNA NUDT4 ARPP19 ETV6 EWSR1 CYP1B1 ASAH1 RPS19 TLR1 CPOX FTO FUT8 PPFIBP1 TMEM50A ARHGDIB EED ATF5 AP1B1 LBR ARID1A CLIP2 EIF4G2 SLC20A2 SP100 CTSH STX8 NCK1 PRDX3 LCOR ZDHHC14 PDIA6 SYNCRIP TNRC6A RBBP4 FANCC TBCEL ANKIB1 HNRNPL EIF4E APPBP2 DLD RNF34 CAT TLN1 NCOA3 PKM AZIN1 EYA3 EIF5 APBB2 KPNB1 LATS1 PPP1R16B PSMB2 GPI EHD4 PDLIM1 WDR70 NUP160 KLHL5 RACK1 RPS6KC1 TRAM1 PLCG2 COMMD1 MAP2K1 CTNNBL1 OAS2 WDR7 TCERG1 CLCN3 CCDC91 MTPN PSMB1 DENND4A SGPP1 SRSF5 MYO5A RTN4 SOS1 HIVEP3 HECTD1 CDYL FADS2 GOLIM4 ROCK2 PUM1 VWA8 DENND2D XRCC6 RPTOR KIF13B RPL4 RPLP2 EPS15 GSPT1 ATF6 DDX6 DCAF13 PSIP1 PPM1B CPEB3 MTHFD2L TICRR DOP1A RALA ATP5F1C CHD4 DCAF6 COPA CTNNB1 PCCA MCCC1 RPL35A NUCLEOLIN CLIC4 CD80 CDC37 BAZ2A RASGRP3 ORC3 KDM4C SLC7A1 PMAIP1 CDC73 CDK17 ITFG1 NAT10 CD48 BICD1 CCNT2 KSR1 NEDD1 LYPLA1 ARFGEF2 RPN2 ENSA CTTNBP2NL PARP15 ITSN2 MAP4 GRB2 LPGAT1 YLPM1 POU2F2 TNFAIP8 ARL8B CD70 DNAJC3 KIFAP3 BCKDHB NCF1 DNM1L CCAR1 LONP2 AKIRIN2 FBL EIF3L IARS2 DGKD ATP1B3 MAPK6 HSP90AB1 COX6C RRM1 TMED5 MCL1 RAD51B CHST11 CNTRL ARHGAP22 PRIM2 RPN1 CDC42BPB CCT3 IGF2R EIF4A1 GOLGB1 RAB11A BTAF1 STRN3 MIDEAS WDR33 AHCTF1 VPS13C FOCAD DEK NFE2L2 THRAP3 RPRD1A DDX5 PAICS EZR RRM2B CDC27 ARHGAP12 RNF168 GRAP2 NEK1 MBP TEC TRIM22 PSPC1 CNOT1 KIF20B FIP1L1 PDS5B RHEB CALM1 AGPAT5 RFX3 RBM6 XRN1 ZNFX1 LARP4B KDM3B AMBRA1 ACADM ANKRD33B CUL3 SPN CLVS1 WDR12 PLCL2 EP300 PDCD6IP TCEA1 IARS1 MED23 RSL1D1 TAGLN2 TFDP2 HSPD1 SMCHD1 PAPOLA RBM39 ABTB2 NUP153 ZBTB38 PRKDC RANBP2 CYB5R4 ECT2 EBI3 TWSG1 ATAD2 CPAP PSMD2 SAMD9L PARN DNAJC1 SF3B1 AKAP13 FARS2 ARPC1B TRPM7 ZC3H13 XRCC5 SELENOI MLEC ERMP1 CCDC18 CAST CLOCK NPEPPS KTN1 DDB1 NUDC WRN ATM OXNAD1 CD226 DIS3L2 NUFIP2 CD74 PIKFYVE CHMP5 GATAD2B FUS BMAL2 TM9SF3 NUBPL GEN1 CBLB HDAC2 NUDCD3 HADHA HSD17B12 TRIM38 CENPE TBCA EIF5B MYH9 PTPN6 CSTPP1 HNRNPF KIAA1958 KIF11 MOB1A MTMR3 SND1 SYNE2 LMAN1 MAP4K5 GON4L ZNF638 TTF2 FLNB SMAP1 ANAPC4 SUPT16H RGS20 PHF20 ANP32B RGL1 INPP4A SPG11 ZNF609 PRMT1 TAF4B AP2B1 SRSF4 TTC27 VPS26A NLK SRSF3 EXOC4 CEP350 ATP2C1 SIL1 RAP1A CSTF3 CTNNA1 RPL7A FXR1 ETF1 DTX3L NUMB RPLP0 STAU1 PUM3 SEMA7A MACROH2A1 RCOR1 TDRD3 TRIM33 CARMIL1 TMX1 FCER2 CD38 INPP5D MBTD1 HMGB2 DUSP16 CDKN1A SRPK2 AGPS H2AC6 GALNT18 MARK3 TAOK1 CRLF3 PRDX1 MTF2 PTMA CTSS AGFG1 NEK6 PPIB HELLS ETFA MAN2A1 RABGAP1L PDXDC1 P4HB FAM107B TAOK3 NBEAL1 PTPN11 WASF2 ACTG1 FKBP15 MANBA MAP4K3 RBM5 OSBPL9 DAAM1 NUP37 RAB3GAP2 STX7 ZNF267 GBP4 IRAG2 H1-5 PARP9 NFX1 GTPBP4 GLS ABCD2 CCNI TMBIM6 CEP152 ZFR DGLUCY EEF1A1 BMPR1A ATP6V0E1 TMEM135 TJP2 ASH1L HS2ST1 MSH2 FBXW11 MIS18BP1 FYTTD1 PANK3 SMAD2 ITCH CSNK1G3 KMT2C ZBTB1 LIMA1 PRPF8 SEMA4A HYCC1 PRC1 DDX10 SNX29 RASSF3 OSBPL8 CAND1 PSEN1 HSPA4 DARS1 EIF4H PCBP1 NOL8 ADAM22 ZNHIT6 SPPL3 KPNA1 LDHA YTHDC1 ELK3 TRAPPC8 IFI44L H2AC13 DENND3 MCMBP SCARB1 CNOT9 SMARCC2 ERO1A RB1 EIF2S1 OTULIN GAPDH PPIP5K2 SEC23IP IFI16 SMARCC1 CACNA1E MRPS27 TBCK RB1CC1 EIF4A2 TOP2A RALGAPA1 VDAC3 KIAA0319L GTF3C1 NCOA2 TUT4 RSF1 HNRNPH3 SETX CFL1 AGK CPSF6 PIP4K2A XPO6 NFE2L1 FMNL3 FNDC3A HSPA9 H2BC4 EZH2 ZNF318 RHOA CEP192 STX12 CAPRIN1 ZRANB3 TENT4A TGOLN2 RPRD2 MSI2 RPL3 EDEM1 TACC1 CDC42 ZDHHC20 EPSTI1 PRPF40A TENT2 ADIPOR2 SLAIN2 CLIP4 REV3L VAV1 ATP11A MAP3K5 AHNAK DLG1 SUPT6H POLK LYST CSE1L ATL2 RBM27 E2F7 VMP1 PPP1CB ADNP ZNF407 ATP5MC3 OS9 TXNDC11 ERBIN MAP2K5 HIVEP1 DNAJC15 ADAM19 DIP2B ESF1 HDGF DIPK2A MTR CTDSPL2 PIK3CA TNIP1 SLC38A9 RERE LAT2 ANK2 ERP44 SSB ASXL1 RCC1 SON SUZ12 ATR DNA2 YWHAB RAD21 CHD3 LDHB PARP1 ABHD3 VPS50 JAK2 CYTH3 DENND5A CBX5 ZNF652 HK1 MDM2 KAT6B ELF1 RHOBTB3 PARP14 PAFAH1B2 MYO3B SNX4 SPAG16 GIGYF2 SLC25A3 NUP188 LHFPL2 PPP3CC ZNF277 ANKRD28 NT5C2 MEF2A TAF3 MED1 DDX17 PTCD3 GBP1 SUB1 PIK3CD CELF1 ARPC5 NFKBIA CLINT1 DIAPH1 BLM SCAF8 NFATC2 STRBP STK38L OAS3 ERO1B AP3B1 ARHGEF7 SOS2 YME1L1 MAP3K7 CKAP5 GRIK4 BLTP1 NAA50 DRAM1 MCM4 RSU1 NRG2 BLVRA FARP2 SAMD12 CD274 CCT6A IL4I1 EIF2AK2 SLC25A12 RESF1 PHACTR4 HARS1 SEC63 FER MAGI3 SLC38A1 STK24 WDR36 PBX3 EHD1 WIPF1 C1QBP ATOSA TCF25 SFSWAP EAF2 RPS6 MAN1A1 RDX PPP4R3A RSRC2 TMSB10 CD79A CHD6 HNRNPR IRF4 ARL5A RAB10 WDR37 ESCO1 STAT6 FAM91A1 AGO3 SNRNP200 TMCC3 RAC2 MTREX CPLANE1 CFLAR PIK3C2A HADHB FOXO3 CUL5 LAMP1 FANCL DDHD1 PRKCH PSME2 RFC3 AKT3 PPARGC1B MARS1 PIAS1 HDAC9 ANAPC5 SERTAD2 CAMK4 POGLUT1 HERC1 YARS1 WNK1 LDAH HEATR1 SUSD6 BAZ1A EPB41 MELK TRAK1 REST SNAPC3 NARS1 BBS9 MDH1 PCNP ACTR2 PELI1 MARCHF3 KIF3A CFAP54 HNRNPU VEZT ZNF827 SMU1 IPO5 TTC17 TRMT11 CRYBG1 KIF1C OGA CCT2 GNAI3 NT5C3A ANP32A FYN HSD17B4 SELENOF SCMH1 GOT2 CD47 REV1 RPA1 S100PBP RPL19 SRP68 DMXL2 CNBP FHOD3 OSBPL3 AKAP11 SAMD9 BRD10 CSDE1 MRTFA SCAMP1 NRDC SMARCA4 RABGAP1 PIK3AP1 ASAP1 GPR15 FAM168A ADAR FRYL RAB8A HIVEP2 TLR10 VRK1 GNL3 RBBP6 MPHOSPH9 MYL12B ANKRD13C RFC1 VDAC1 TLK1 CENPK ST3GAL2 RHOH SLC25A40 RBM47 GLYR1 ASCC1 MIB1 N4BP2L2 HERC5 TMCC1 SHOC2 ARID2 PLD1 IFNGR1 PDLIM5 PI4K2B RIC1 ZCCHC7 TMEM131 SNX25 LRCH1 PCNX4 LAMP3 MORF4L1 SET ERC1 TNFAIP3 LNPEP ACTN4 MAN1A2 H2BC5 ADK WDR43 NACA GBP2 CDC42EP3 HNRNPDL ZFAND3 ST6GAL1 SPTBN1 RTF1 SF3B2 ACTN1 IPO7 PDCD1LG2 NID1 AFF1 TPM3 STRAP CDKAL1 SH3RF3 EPRS1 MYO1E MTHFD2 TKT H4C3 ATP13A3 DYRK1A PACSIN2 TIAL1 MTHFD1 SUPT5H MDN1 RNF216 GLG1 VPS29 CCDC141 KDM2B ACSL3 DDX1 FUBP1 SF1 EIF3D P4HA1 SWAP70 ETNK1 HSPA5 DCLRE1C INVS IL6ST KHSRP TIMMDC1 PTPRA RAD50 SRGN MASTL H3C12 ZFYVE16 DNAJB14 ABL1 NNT HYOU1 HIF1A FAR1 PSMD14 AP3D1 AFF4 RAB3GAP1 CDK6 KAZN TPI1 YWHAQ SEC23B PPP6R2 MARCHF7 CTNND1 PPM1A NUCKS1 RAB8B CHD8 SP110 CPSF2 DLGAP5 GSTP1 GSK3B COA1 TOPBP1 TNFRSF13B NTRK2 IKZF3 SERBP1 ARFIP1 DENR GNG2 NAMPT RPL11 RBPJ ACLY FAM193A ADD1 ADAM9 KIF5B RIPOR2 SRP54 RO60 ANXA6 MRPS35 ZNF106 GPR183 CCNL1 ATAD2B HMGN3 IDE PAG1 PABPC1 KCNN3 TARS1 ZNF148 LCP1 EMC2 YWHAZ RFX7 TNRC6B NFKB1 SREBF2 MARCKSL1 SENP6 SH3RF1 CEP55 MATR3 ATP5F1B ADSS2 PPP4R2 MOB3A YWHAE MSH6 G3BP1 NASP PPA2 MACROD2 BRAF ZFP36L1 ARHGAP30 CCNC TYW3 DTL GTF3C3 LCORL RILPL2 CEP43 RNF145 OCIAD1 SLAMF1 DNAJC7 ATAD5 TRAF3 EPC1 SLC16A1 HNRNPA1 HSP90AA1 GOSR1 CD58 GRK5 SRSF11 AFG2A GART DDX46 DENND1A RAPGEF1 HDAC1 GOLGA4 MEF2C SPAG9 PDSS2 MGA EPB41L5 H4C8 BTBD9 TNFAIP2 RELCH BMPR2 PIK3R5 NFKB2 SLAMF7 CARS1 NUP88 PTPN13 H2AC11 GANAB NCOA1 FOXJ3 POLR2A DIPK1A MALT1 SNX1 ME1 STK10 VPS54 AQR RPS14 WWTR1 TLK2 RNF111 MYO1D RRAS2 HIPK2 WASHC4 LIN54 XRN2 LARP1 BACH1 STK4 RAB7A HVCN1 ZRANB2 FLI1 STAT2 PDIA3 ELL2 NUP205 NUP155 SEPTIN7 INTS13 NSD1 NOLC1 TFCP2 AFTPH YBX1 B2M PPP1R21 NPAT RPS16 GM2A YWHAG SCAF11 PHB2 PAIP2 TCF12 RFTN1 SLAMF6 PSMD1 EEA1 HECW2 NMT1 CBX3 PTGES3 BST2 ACAP2 DPH6 ERH RUNX3 ACAT2 DNAJB11 TFRC SMAD3 CD46 CCDC88A FAM13A WDFY4 MAPK14 CORO1C PDCD11 GBF1 IFIT1 CDK12 GDI2 MRE11 POGZ ZDHHC17 TM9SF2 IFNAR2 PRKCE METTL8 CCT8 STAG1 CBL RCSD1 TMEM123 MDM4 H2BC11 CYLD PIBF1 TRPC4AP TXNRD1 CD44 RPL35 SLC38A2 DGKH CERS4 ATIC DNMT3A CEP83 PPIG MYL12A LRRK2 ATP5PB COPG1 EIF3I PSMA4 CAMK2D PTP4A2 MCU GOLM2 TM7SF3 ACYP2 CORO1A POLR2B C2CD2 APOBEC3C CTCF PSMB7 PNPT1 PHKB IMMT ITGB1 HDLBP EXOC2 PTBP3 XPO4 ALMS1 RASA2 KCMF1 ARIH1 ATP8A1 ENO1 VPS13B ST3GAL6 STAT3 ARCN1 TRIM44 TIGAR ABCC1 XPR1 SBNO1 VPS8 SEC31A MCCC2 CNOT4 CLSTN1 PTBP1 KRAS GAPVD1 TIAM2 EPC2 SEC61A1 ANKRD44 FAM111A ABI1 PSMC3 SORL1 MRPL3 TSR1 SRPK1 FDPS PPTC7 FOXN2 KHDRBS1 FCRLA RAB14 PAFAH1B1 STARD4 SLMAP SETD5 MPRIP STIM1 MTA3 BLNK RANBP9 SENP5 CEPT1 NFYC COL19A1 IGF2BP3 SMC3 EIF3A NKTR ANKRD26 NDUFS2 SEPTIN2 ZMYM4 SMG6 CCT7 HSDL2 PRKAR1A SRRM1 PJA2 DNM2 CANX WARS1 PDCD4 CLNK CCT4 ARHGAP17 RTTN SP140 PCBP2 DENND11 SRP72 RARS2 H3-3B SGMS1 ANKRD12 C2CD5 PAX5 PLAC8 DAP PACS1 MTOR KPNA6 EFTUD2 ENTPD1 LEMD3 TFG ATP2A2 MAPRE1 PAK2 TRIM14 KIF21A IQCB1 MRPS31 BABAM2 TEX9 GPCPD1 TRAPPC10 ZC3H7A CAMKMT DSE GLCCI1
